Paper: PMC4431873
Gene lists read by software from the paper's tables and supplementary files (Rummagene). Names were converted to human gene symbols, whatever the organism studied; row order is not kept.

Column: pone.0125890.s001.xlsx-DEGs-Unnamed_1
Caption: all comparisons. A total of 889 DEGs were detected between the samples (Fig 3, **S1 Dataset**)  Total differentially expressed genes (DEGs) between the low eggshell strength (LES) group and normal eggshell strength (NES) group.(XLSX)  Click here for additional data file
Genes (771): A2ML1 ABCA1 ABCA4 ABCC5 ABHD2 ABI3BP ABL2 ABLIM1 ABTB2 ACAN ACAP3 ACKR1 ACP3 ACSL6 ACSS1 ACTC1 ACTG2 ACTN2 ACVR1C ADAM28 ADAM33 ADAMTS12 ADAMTS18 ADAMTSL3 ADCY8 ADGRD1 ADGRG7 ADIPOQ ADM ADPRHL1 ADRA1D ADSS1 AGO1 AGXT2 AK7 AK9 AMIGO2 AMMECR1 AMOTL1 ANKRD33B ANKRD44 ANTXR2 ANXA8 APBA2 APOA1 AR ARFGEF3 ARHGEF10 ARHGEF17 ARHGEF26 ARHGEF37 ARL5B ARMC9 ARMH4 ASB2 ASPN ASPNAT ATP13A3 ATP2C2 ATP6V0B ATP6V0D2 ATP6V1G3 ATP8A1 B3GLCT B3GNT7 B4GALT5 BAALC BBS9 BBX BCAS1 BCHE BEAN1 BEND4 BFSP1 BFSP2 BLNK BMP2K BMPR1B BNC1 BNC2 BPIFB6 BRSK2 BTNL2 C1QTNF2 C1QTNF4 C2CD2L C4A C7 CA7 CA9 CACNA1C CACNA1D CACNA1E CACNA1H CACNA2D1 CADPS CALD1 CALHM6 CAMK1D CAMTA1 CAP2 CAPN6 CAPN9 CASKIN2 CASQ2 CAV1 CBL CBS CBX7 CC2D2A CCDC13 CCDC149 CCDC170 CCDC180 CCDC3 CCDC39 CCDC50 CCDC60 CCL4 CCN1 CCNO CD109 CD36 CDC20B CDC42EP4 CDH12 CDH13 CDK18 CDT1 CEMIP2 CENPV CEP164 CFAP100 CFAP263 CFAP61 CFAP74 CHAC1 CHRD CHRDL2 CHST4 CHURC1 CILK1 CIPC CLCN2 CLCN6 CLCNKB CLDN19 CLDN2 CLDN3 CLIP4 CMTM8 CMTR1 CMTR2 CNGA3 CNGB1 CNTN1 CNTNAP5 COL10A1 COL11A1 COL12A1 COL14A1 COL15A1 COL21A1 COL24A1 COL25A1 COL28A1 COL3A1 COL5A1 COL6A3 COMMD8 COQ8A CORO1C CPED1 CPZ CRAMP1 CRAT CREB3L1 CREB3L2 CRISP1 CRTAC1 CSF1R CSMD2 CSPG4 CTXN1 CYFIP2 CYP7A1 DAB2IP DACH1 DACT1 DAGLA DCDC2 DDAH1 DDO DENND5B DGAT2 DGKB DGKE DGKG DGKQ DHX29 DIPK1C DIXDC1 DLEC1 DMD DNAH1 DNAI3 DNAI4 DNASE2 DOK4 DOK7 DRC7 DSG2 DTHD1 DUSP28 EAF2 ECM2 EDAR EDEM1 EDIL3 EFHC1 EGR4 ELK4 EML6 ENO4 ENPEP ENTREP1 EPB41L4A EPHA10 EPHA4 EPHA7 EPHB6 ERBB4 ERC1 ESR1 EXOC3L1 EXPH5 F3 FABP4 FADS6 FAM110A FAM219A FAR1 FAT3 FBXL22 FGFBP1 FHL1 FHL2 FHL3 FHOD3 FKBP1B FMN2 FMNL2 FMOD FNBP1 FNDC1 FOLH1 FOS FOXI2 FOXN2 FOXN3 FRAS1 FRMPD3 FRZB FSIP1 FSTL1 FUT4 FYCO1 GABRD GAL3ST2 GAL3ST4 GALC GALNT14 GAS2L2 GAS7 GASK1A GDAP1 GFRA3 GJA1 GJA8 GJB6 GLDC GLRX GMNN GMPR GNA11 GNMT GPC5 GPR149 GPR179 GPR20 GPR27 GPX4 GRB7 GRHL2 GRK5 GRM1 GRM7 GRM8 GRXCR1 GSDME GUCA2A GYPC H1-0 H6PD HAGHL HAPLN3 HAS2 HBB HDDC3 HELZ2 HES1 HES4 HEY1 HOXD10 HOXD12 HOXD3 HOXD4 HOXD8 HPGDS HPX HSBP1L1 HSPH1 ID3 IGF2 IGFBP1 IGSF11 IGSF3 IL10RA IL34 INPP4A INPPL1 INTS3 IQSEC1 IRAG1 ISM1 ITGA8 ITGA9 ITGAV ITIH5 ITPKA JAKMIP2 JCAD JPH2 KBTBD8 KCNF1 KCNH2 KCNJ11 KCNK13 KCNK3 KCNMB4 KCNV1 KCTD21 KIF1A KIF27 KL KLF8 KLHDC8A KLHL17 KNDC1 LAMTOR2 LARP1 LCOR LGALS2 LGALS3 LGR6 LHX5 LIMD1 LIMD2 LINGO1 LMO1 LMOD1 LNPEP LPGAT1 LRIG1 LRIG3 LRRC7 LRRC73 LRRIQ1 LRRN4 LRRTM4 LSAMP LTF LUZP2 LZTS1 MAGI3 MALL MAP1A MAP2K6 MAP3K19 MAPK10 MAPK15 MAPK9 MAPKBP1 MBOAT2 MCAM MCM5 MCMDC2 MCTP1 MDH1B MDM4 MECOM MED9 MEGF11 MET MFN2 MGA MGAT3 MGAT5 MICAL2 MICAL3 MIDEAS MIGA1 MIGA2 MKX MLF1 MME MMP11 MMP27 MOGAT1 MRPL16 MRPL17 MRPS21 MSC MSN MTF1 MTFR2 MUC5AC MUC5B MX1 MYH1 MYH11 MYH15 MYH7B MYL2 MYL9 MYO7A MYOCD MYRF N4BP2 NANOS1 NAV2 NCOA3 NDNF NDRG4 NEU4 NEXMIF NFAT5 NHEJ1 NIM1K NKAIN3 NKD1 NPDC1 NPM3 NPTX1 NPY1R NR0B1 NRIP1 NRIP3 NRP2 NT5DC3 NTM NTS NUP35 NYAP2 OLFM1 OLFM4 OSBPL6 OSMR OXSR1 OXTR P2RY14 PALM2AKAP2 PANK3 PANX1 PAPLN PARM1 PARVA PCBP4 PCSK1 PDE1A PDE5A PDE9A PDGFRB PDIA2 PDLIM7 PDXK PEAK1 PENK PFKFB3 PFKFB4 PGM2L1 PGM5 PHYHIPL PI4K2B PIEZO2 PIGR PIKFYVE PKD1 PKD2 PKN2 PLAC9 PLCB2 PLEKHA6 PLEKHA8 PLEKHG1 PLEKHO1 PLIN1 PLN PLXNB1 PLXNC1 PMP22 PODXL2 POLE2 POLR1A POPDC2 POSTN POU2AF3 PPM1E PPP1R12B PPP1R3C PPP1R3D PRDM6 PREX1 PREX2 PRKCA PRKCB PRKG1 PRMT8 PROKR2 PRPS2 PRRC2C PRRG1 PTGDS PTGS2 PTH1R PTPN1 PTPN13 PTPN14 PTPRQ PTPRR QSOX2 RAB11FIP5 RAP2B RASD1 RASL10B RASL11B RBM47 REEP1 REG4 RERG RFTN1 RFX4 RGS12 RGS4 RGS5 RGS7 RHPN1 RICTOR RIMS1 RIMS4 RNF43 RPGR RPS6KA3 RPS6KA5 RRAD RSAD2 RSPH1 RSPH3 RSPO4 RTN4R RUFY3 RUNX1 RXFP3 RYR2 SALL3 SALL4 SAMD12 SAMD9L SASH1 SAT1 SATB2 SCEL SCG3 SCNN1A SCNN1B SCNN1G SCRN2 SEC16B SEC24D SEC31B SEC61G SECISBP2L SEMA3A SEPSECS SERPINA1 SERPINB10 SFRP1 SFT2D2 SGCD SGK2 SH3BGRL3 SH3GL3 SH3PXD2B SHISA2 SIDT1 SIGIRR SIX1 SKI SLA2 SLBP SLC13A5 SLC15A1 SLC15A2 SLC15A5 SLC17A8 SLC1A2 SLC1A3 SLC20A1 SLC22A3 SLC24A3 SLC25A4 SLC25A47 SLC26A2 SLC34A2 SLC35B4 SLC35F3 SLC38A8 SLC39A10 SLC43A3 SLC5A1 SLC5A8 SLC60A2 SLC6A14 SLC6A15 SLC6A6 SLC6A7 SLC7A11 SLC8A1 SLC9A2 SLCO5A1 SLITRK4 SMPX SMTN SMURF1 SMYD3 SNAPIN SNRPD1 SNX16 SOSTDC1 SPACA9 SPAG17 SPAG6 SPAM1 SPATA17 SPATA6 SPHK1 SPINK2 SPIRE1 SPOCK1 SPOPL SPP1 SPRY2 SPTBN5 SPTSSB SRA1 SRD5A2 SRM SSPN ST3GAL6 STAB2 STARD13 STK38L STMN3 STXBP4 STXBP5L SULF1 SV2B SVOP SYN3 SYNC SYNPO2 SYT1 SYT13 TAB3 TACC3 TAGAP TBC1D14 TBC1D24 TBCEL TC2N TCERG1L TCN2 TENT5C TERT TFPI2 TGM4 THBS2 THSD4 TIAM1 TIMM13 TIPE3 TM6SF1 TMC3 TMEM108 TMEM116 TMEM121 TMEM132D TMEM164 TMEM255A TMEM47 TMEM52 TMEM61 TMEM63C TMEM67 TMPRSS9 TMUB1 TNC TNFRSF6B TNFSF10 TNFSF13B TNK2 TNR TOGARAM2 TOX2 TPTE TRABD2B TRAPPC3L TRIM2 TRPC6 TSGA10 TSPAN9 TTC28 TTC32 TTC34 TTC6 TTC9 TTYH3 TUBA4A TUSC1 TYRP1 UBTD1 UNC119 UNC93A UPK1B URGCP USF3 USP13 UTS2B VANGL2 VASH1 VCL VTN VWA3A VWC2 WDR27 WFIKKN1 WSCD2 WWC2 ZAR1 ZBTB20 ZBTB37 ZBTB38 ZC3H7B ZDHHC8 ZFAND2B ZMYND8 ZNF469 ZNF692 ZNF827 ZNRF3 ZP4

Column: pone.0125890.s003.xlsx-GO_biological_process-Genes_Symbol
Caption: value >1. The GO terms were then classified according to biological process (Fig 4, **S3 Dataset**)  Gene ontology (GO) terms according to biological process.(XLSX)  Click here for additional data file
Genes (5): CACNA1E CCN1 MYH15 POSTN PRKCB

Column: pone.0125890.s003.xlsx-GO_biological_process-Unnamed_6
Genes (6): ACAN ACTG2 CACNA1E CD36 KCNF1 PRKCB

Column: pone.0125890.s003.xlsx-GO_biological_process-Unnamed_7
Genes (6): CDH13 ITGA8 MYH11 PRKCB SLC39A10 TRPC6

Column: pone.0125890.s003.xlsx-GO_biological_process-Unnamed_8
Genes (7): CACNA1E FKBP1B MYH11 PKD2 RYR2 SLC1A2 SPP1

Column: pone.0125890.s003.xlsx-GO_biological_process-Unnamed_9
Genes (6): CAV1 COL11A1 MYH7B PKD2 SLC39A10 SLC8A1

Column: pone.0125890.s003.xlsx-GO_biological_process-Unnamed_10
Genes (6): ACTN2 CACNA1D CACNA1H CAV1 RYR2 TNR

Column: pone.0125890.s003.xlsx-GO_biological_process-Unnamed_11
Genes (6): CACNA1H CALD1 FKBP1B KCTD21 LGALS3 SLC8A1

Column: pone.0125890.s003.xlsx-GO_biological_process-Unnamed_12
Genes (5): CACNA1D CCN1 PKD2 SCNN1B SLC8A1

Column: pone.0125890.s003.xlsx-GO_biological_process-Unnamed_13
Genes (5): CACNA1D CAV1 COL5A1 FKBP1B SLC5A1

Column: pone.0125890.s003.xlsx-GO_biological_process-Unnamed_14
Genes (5): CACNA1H CLCNKB LTF PKD2 SCNN1G

Column: pone.0125890.s004.xlsx-Sheet1-Gene_Symbol
Caption: DEGs were located in the 3 QTL regions which are related with eggshell thickness (**S4 Dataset**)  Differentially expressed genes (DEGs) in the QTL regions which are related with eggshell strength and eggshell thickness.(XLSX)  Click here for additional data file
Genes (73): ABCA1 ACVR1C ADAMTS12 ADSS1 AGXT2 ARMH4 ASPN BNC2 C7 CA9 CACNA1D CADPS CBS CCNO CD109 CDC20B CFAP100 COL12A1 COL25A1 COMMD8 DACT1 DHX29 DNAH1 DSG2 ECM2 EDEM1 EDIL3 ENTREP1 EPB41L4A FAM219A FMNL2 GLDC GLRX GNA11 GPR27 GRM7 HDDC3 IQSEC1 KBTBD8 KIF27 LGALS3 LNPEP LRIG1 MAP1A MAP3K19 MCTP1 MEGF11 MGAT5 MRPL17 MUC5AC MUC5B MX1 NIM1K OSMR OXTR PALM2AKAP2 PCBP4 PCSK1 PDE9A PGM5 PLXNB1 PODXL2 POLE2 RASL11B RICTOR RSPH1 RUNX1 RXFP3 SIX1 SLC1A3 SLC6A6 SPOPL TYRP1

Column: pone.0125890.s002.xlsx-promotors-gene
Caption: Different isoforms of the gene and novel transcripts were also measured in this study (**S2 Dataset**)  Different isoforms of the gene and novel transcripts.(XLSX)  Click here for additional data file
Genes (106): ADAMTS3 ADK AKR1D1 AMMECR1L APH1A ARID4A ASF1A BACH1 BCO2 C1QTNF7 C1orf198 CAPN7 CAPRIN2 CARD11 CCNB3 CD7 CDH4 CFAP44 CFAP65 CHST1 CNOT12 CNOT2 COLEC11 CYRIB DAAM2 DDRGK1 DUSP7 DVL1 EIF4E3 ELOVL3 EZH2 EZR F13A1 FA2H FAM76B FAP FBH1 FBXO30 FBXO9 FGFR3 FLT4 FYN GOPC GPBP1 HDLBP HYOU1 ING3 KBTBD3 KIF3B KLHL3 LAMB3 LPAR4 LPP LRRC49 LYST MAP2K4 MCTP2 N4BP2 NAPG NBR1 NDFIP2 NEK11 NELL1 NME5 OGFR OMA1 PACS1 PAICS PARG PKDCC PLA2G4A PPP2R2C PPP2R5D PRKCD PRKG1 RAB17 RALGDS RBM47 RDX RFX2 RNF4 RPAP1 SCAF11 SCIN SDC1 SFI1 SH3RF2 SKIL SLU7 SMPD3 SNCAIP SOBP SPNS2 SPOP STK3 TAGAP TBL1XR1 TMCC3 TPK1 TSPAN14 TYW1 UFM1 USP10 VEZT WDPCP ZNF319

Column: pone.0125890.s002.xlsx-splicing-gene
Genes (100): AASS AFAP1L1 AK7 AREL1 ARFGAP1 ARFIP1 ARHGAP42 ARNT2 ASB6 ATE1 ATF6 ATP7A BEND3 BLTP3A BTRC CBX7 CDT1 CEP152 CNOT12 CYBB DCP2 DICER1 DMAP1 DVL1 EAF2 EIF4G3 EXOC3L1 EXTL3 FLVCR1 GCNT1 GEN1 GRK6 GRM8 HDAC4 HELB ITPK1 KATNAL1 KBTBD8 KCTD16 LSM4 LSP1 MATR3 MCTP2 MMRN1 MTM1 MYOCD NBR1 NDST3 NPR3 ODAD2 PDE8B PFKL PIAS4 PLEKHG5 PODXL2 PPP2R5D PRKAG2 PROM1 RAB11FIP5 RBM19 RNF2 RPGR RSPH3 SAPCD2 SCAPER SCLY SIPA1L2 SLC25A46 SLC2A13 SLC37A1 SPTY2D1 ST3GAL1 STK17A SUDS3 SVEP1 TAOK3 TASP1 TCF20 TCF7L2 TEX2 TMCO4 TMEM169 TMEM181 TNFRSF19 TNIP2 TRMU TSTD2 TTK UBAP1 UHMK1 UMODL1 USP25 VPS13D VWA3A WDPCP WNT5A XPO6 YPEL2 ZC3H12B ZNF800

Column: pone.0125890.s005.pdf-2-Genes
Caption: used with default parameters to generate primer pairs for selected genes (Table A in **S1 File**)  Table A.Primers used for qPCR of calcium signaling pathway genes. Table B. Primers used for direct PCR sequencing of the potential group-specific mutations. Table C. RNA sequencing of eggshell quality in Rhode Island White hens. Table D. Whole genome re-sequencing of eggshell quality in Rhode Island White hen. Table E. Frameshift mutations in the differentially expressed genes in KEGG pathway.(PDF)  Click here for additional data file
Genes (14): ASPN C4A CCDC60 CNGB1 HPGDS JPH2 KCNH2 PRKCB PTGDS SLC20A1 STXBP5L SVOP TMC3 WDR27
